Gene lists read by software from the paper's tables and supplementary files (Rummagene). Names were converted to human gene symbols, whatever the organism studied; row order is not kept.

Genes (990): ERCC8, TXN, SSX2B, TFAP2A, FGF7, PRKDC, PLA2R1, CCNB2, BMP2K, NFE2L1, RPTOR, FUT8, CALML4, MLLT3, ING2, ELANE, PEX5, POLA1, E2F3, ARHGAP1, SS18L1, TIMP1, RAD52, CALM1, ETV5, TP73, FLT1, ADCY1, INS, NFATC4, TBX3, E2F1, EP400, H2BC15, H4C5, HIF1A, SSX1, CEBPA, IL6ST, CTC1, BCL2A1, JUP, EIF5A2, RB1, MED1, TRAF6, ATG4D, UBN1, RELB, H2BC13, MAP3K14, UBE2S, JUN, HBP1, MAPK9, MLST8, ITGA2, ELN, CALML5, SIVA1, IGF1R, PLAU, BMP6, CXCL8, TAB1, ZMPSTE24, TP53, MCU, PDGFRA, XRCC6, RICTOR, ANAPC1, H3C7, MAPT, CDKN2C, H2AB1, LDB1, PBX1, WIPI1, SHC1, IL3, GABARAPL1, GAPDH, CALR, RET, H2AC7, ABL1, STK11, FEN1, SNCG, PBX3, COMMD3-BMI1, EDARADD, GORAB, RIGI, SLC45A3, RPS6KA1, RECQL4, PAWR, IRS2, AKT2, HLA-A, H2AJ, CALM2, CCL3, A2M, NEK6, VCAM1, IL1R1, E2F4, IGF1, ID2, ANAPC5, H3C14, ARID5A, APAF1, SUMO1, CSNK1E, BCL10, CD86, CD40LG, MMP10, PAX7, DGAT1, UCP3, CBX6, SIAH1, PML, RBL2, ADH5, PIGF, PRKAB2, DEFA3, RING1, MAP2K2, MMP1, GHRHR, FGF23, H3-4, CCND1, MITF, MXD1, CCNA1, UBE2I, RAD1, MRAS, SIRT6, ADCY5, GCH1, FLT3, CALM3, CSF1R, MOV10, COMP, TICAM1, POLD1, UBA52, TCF3, RSL1D1, TP53I3, DOT1L, DEFA1B, RAD9B, H3C10, FBXW11, HTRA2, H4C16, H3C11, ANAPC10, HDAC1, ADCY3, PIDD1, ATG5, CDC25A, ULK1, BECN2, TPP2, LOC102724334, APP, RAD51, PCK1, TRAF1, KDM6B, CTNNB1, H4C9, H4C14, DCTN1, RAE1, NFKB2, EP300, MMP13, UCP2, MEF2C, PRKAA2, TSC2, PDGFB, BTRC, H1-2, ARNT2, TNFRSF10B, SOD1, ITGAM, GADD45A, HIRA, SERPINB2, LIN9, NR3C1, TOP3B, CBX4, CBX7, AARS1, HELLS, CCL4, UBB, EEF2, XRCC5, HOXB7, STAT5A, DEFA6, SSX2, XIAP, PYCR1, HLA-F, NSMCE2, ID1, TINF2, CCL20, ALDH9A1, HMGA1, PIK3CD, POU1F1, GSK3B, ATG3, PAX5, COP1, PPARG, HGF, TRIM25, CDK1, CISD2, BRCA2, CREB1, MIF, ANAPC4, ETV1, RRAS2, BSCL2, TBP, MYLK, H2BC6, BMP2, ITGB7, SPINT1, MAF, TNFSF13B, PRELP, UCHL1, EWSR1, PTK2, CAMKK2, WIPI2, CDK7, RPS6KA2, ETV7, REL, PRCC, CCNG1, ZNF385A, MET, PAX8, FOXO4, H3C6, NUP62, FOXO3, RXRA, SIRT3, BCL11B, AIFM1, HOXA9, RXRG, KLF3, RUNX2, MNT, H2AC20, PIK3R1, PPP3R2, EGF, EI24, TNFRSF11A, MAPK8, MPO, HIPK3, ENO2, EIF4E, MLH1, AGO3, TGFBR1, ERCC5, HOXA11, TRPS1, EIF4E1B, ENO1, TNFRSF10C, TNFRSF11B, TNFRSF13C, PAX3, MMP7, KCNAB3, UCP1, CASP9, EIF4EBP1, TNRC6C, VEGFA, NGF, PIK3R4, RRM2, MTOR, ADGRB1, NUAK1, ZMIZ1, H1-5, OPA1, H2AX, TOP2A, GSR, S100B, TMEM67, FGF21, TGFBR2, H4C12, MAPKAPK3, CDK14, MMP9, CREB3L1, CLU, PIK3CA, GATA4, DEFA1, EIF4E2, TRPV4, H4C15, PPP2CB, AREG, RAD50, NFKBIA, SERPINB5, ETV6, MAPK14, HDAC3, RAD9A, SESN1, H3-5, CCND2, PRKACG, CHEK2, ATF2, H4C1, H2BC12, BCL2L1, PIN1, CDC42, MAPKAPK5, IFNB1, RARA, FGFR3, H2AC14, PROM1, SERPINE1, SP1, H4C6, TRPM7, EHMT1, TMPRSS2, PPP1R13L, ANAPC7, MAX, RORA, SDHC, AKT1, CFLAR, CREB3, PLCG2, ADCY4, TAB2, SESN2, GH1, BTK, HLA-B, DLAT, CDC16, NBN, NGFR, RPS6KA3, APOC3, SPI1, VDAC1, BAX, HMGA2, H3-3B, ACD, APTX, STEAP3, MMP2, CLOCK, HMGB2, RBBP7, ZKSCAN3, ETS1, H2BC3, IL2, KRAS, EHMT2, COQ7, TRAP1, SOD2, IGFBP7, CHEK1, C1QA, H2BC5, ERCC2, NFE2L2, CDKN2D, IL15, PHC3, HUS1, GADD45B, PPP1CC, H1-0, CDKN2A, HHEX, AKT1S1, CSF2, CCL26, HK3, NR4A3, TLR4, ATG9B, GTSE1, ZFP36L2, ITPR3, H2BC26, CEBPB, LIN52, CABIN1, CALML3, CCL21, ATF4, PIK3R2, SQSTM1, SHISA5, HMGB1, GSTP1, H3C4, ETV4, TIRAP, ADIPOR1, AGTR1, H2AZ1, HIC1, CD9, H2BC10, ATF1, TNIK, TGFB2, H4C3, ADCY6, SLC25A5, MAPK13, SCMH1, PPP3CA, NLRP3, CDKN2B, PRKACA, CCNB3, MAPK1, VASH1, RPRM, EPOR, SUZ12, H2BC9, ATG16L1, BCL6, TERF2IP, GRIA2, PAPPA, TNF, PLAT, HLA-C, PIK3C3, LYL1, SMAD1, CDK9, POT1, ANAPC15, CDK6, RHEB, LMNA, HESX1, MAPK11, MAP2K1, GABARAPL2, HSF1, POLK, SRF, RBL1, PPP3CB, EED, MAPK10, GSS, MORC3, GHRH, MSRA, B2M, TRAF3, FAS, CNR1, PIK3CB, NFKB1, DDB2, GRIA3, CAMK4, THBS1, CAPN2, TP53AIP1, BIRC2, MVK, ADCY8, UBC, H2BC14, AFF1, PTGS2, PPM1D, ASPSCR1, PRDX1, PRKAA1, SYK, DEFA4, CDK4, CCL13, NFATC1, HSPA8, MAP3K7, ERG, IL7R, RXRB, ITPR1, NUPR1, CXCL12, ERCC4, APPL1, MT-CO1, CCL19, DBN1, TNFRSF1A, MAP2K3, H2AC4, MMP14, PLK2, ELK4, ATG7, CASP8, PRKCQ, GPX4, PPP3R1, ADH1B, CYCS, MAP2K6, CCL1, XPA, ITPR2, PDGFA, PRKAG3, PMCH, GSTA4, LOC102723407, KDM6A, FCGR1A, EPS8, GDF15, RPS6KB1, IGFBP1, PPP2CA, PER2, DLL3, ATG101, POLG, ROMO1, IL2RG, EGFR, ALDH2, CCNT1, MAP2K4, YPEL3, PPP1CB, DUSP6, PRKACB, CCNE2, H4C8, BDNF, CCND3, JUND, RUNX1, GADD45G, SPRTN, CXCL5, EEF1E1, PRKAG1, H3C12, KAT6A, TAF1, VCP, IL2RB, H2BC4, CACNA1A, TLX1, CARD10, SST, SUPT3H, ZAP70, H2BC8, BIRC3, FBXO5, TNRC6A, EMD, MEN1, ATG2B, ERCC3, PPP3CC, UBE2E1, TNRC6B, TFDP1, WT1, TSPAN7, PRKAG2, STAT5B, TERT, WNT1, PDPK1, IGBP1, MLF1, IGFBP2, SLC25A4, SMC6, H2BC7, FLI1, RAF1, TNFAIP3, HSPA1B, H2BC21, TNFRSF10A, MINK1, LRP2, MEIS1, HOXA10, TRAF2, SIRT7, H2BC17, ZBTB16, CCNE1, ANAPC11, GPX1, NPM1, CDC27, ATP5PO, GTF2H2, H3C3, BMI1, BMPR1A, CTF1, IKBKB, NEK4, DEFA5, PROP1, SLC25A31, CD40, H3C2, ATR, RACK1, H1-1, ATG10, MLLT1, PPARGC1A, CALML6, ATG4A, CHCHD2, ERCC6, FGFR1, FADS1, GSK3A, JMJD1C, CSF2RB, ATG4B, SIN3A, NRG1, HLA-E, MYCN, TOP1, RPS27A, NCOR1, TOP2B, FUS, TERF1, APEX1, PSEN1, H4C13, RRM2B, SUN1, ZNF277, H2BC11, MT1E, PIAS4, PARP1, CEBPE, RNF2, CITED2, CREB3L2, PMAIP1, E2F2, PON1, PHC2, EEF1A1, NUDT1, MAP4K4, VENTX, KL, MDM2, FOXM1, PHC1, RBBP4, TP53BP1, CDK2, PRMT6, TNFRSF1B, RRAS, SIX1, UBE2C, AR, AKT3, ATG4C, TFE3, CAPN1, ADIPOQ, WNT16, PTPN1, FOXL2, BID, IKBKG, GABARAP, TP63, NOG, MAPK3, IL1A, PERP, HSPA9, MDM4, IGF2, SMAD2, TOPORS, ZFP36L1, HDAC2, ERBB2, TRADD, ZEB1, RGN, INSR, SESN3, HIPK4, ASF1A, MYC, ERF, EYA1, H1-4, BECN1, SSTR3, JAK2, CETP, CREB3L3, UBE2D1, CCNG2, BLM, APOE, WNT2, CREB5, BBC3, HRAS, STAT3, ECRG4, GCK, CD82, PRKCB, KLF4, PRKCD, ADCY2, CBX2, ULK2, ESR1, ZBTB17, MYD88, BRCA1, GZMB, PTGES, NCOR2, SLC25A6, HIPK2, E2F5, BUB1B, H3C15, SFN, HOXC4, ADCY7, FBXO4, CDC26, GCLM, PCNA, PRKAB1, VDAC3, CACNA1D, ANAPC2, FOS, CXCL1, SMAD3, GHR, IGFBP3, H2AC19, RELA, HIPK1, MAPK7, MYBL2, NRAS, YWHAZ, AGPAT2, HLA-G, DDIT3, TAF15, LIN54, H3C1, TRPV1, TNFSF11, SS18, CD14, SLC13A1, FZR1, RFC4, RIPK1, KAT5, CD55, TNFSF14, ARG2, ZMAT3, H1-3, TWIST1, CCNB1, GRB2, IRS1, ATM, DNAJA3, HSPD1, CCL7, EGR1, H2AC18, PNPT1, AXL, PECAM1, CGAS, AGO4, RUNX1T1, GRN, FOXO1, VEGFC, PTPN11, PPARA, HTT, PTK2B, NTRK1, LEPR, GCLC, VDAC2, SIRT2, H2AC8, CREBBP, SIX4, TGFB3, KMT2A, TGFB1, BUB3, PIK3R3, CDKN1B, WRN, CXCL2, ADIPOR2, H3C13, MAP2K7, PSAT1, MAGEA2, H4C4, ANAPC16, LMNB1, ATG2A, RASSF5, PLCG1, PTCRA, H2AZ2, MMP3, BMAL1, CREB3L4, CCNT2, IL1R2, LIN37, PPP1CA, CDC23, IRS4, PPID, SMC5, ADCY9, ETS2, PTEN, DDX5, GDF11, HSPA1A, ERCC1, IL7, CDKN1A, ATF6B, ATG9A, EZH2, STUB1, ATG13, NFATC3, LMO2, CXCL6, H2AC6, NFKBIZ, KIR2DL4, H4C11, AGO1, MAPK12, TLX3, IL6, BAK1, CBX8, FBP1, CAT, YBX1, ULK3, RPS6KA5, RPS6KB2, TSC1, PCMT1, H3C8, SOCS2, HSP90AA1, CCN2, H4C2, PLAUR, RPA1, TFDP2, MMP12, MAP3K5, ATG12, PRKCA, POLB, RB1CC1, BCL2, NFATC2, H2BC1, TBX2, MME, SIRT1, TERF2, AIFM2, ABI3, NSD2, IL1B, BAIAP3, CCNA2, FEV, MXI1, MAPKAPK2, RCHY1, EFEMP1, LEP, PDGFRB, KCNA3, MRE11, CASP3, TRAF3IP2, TIMP2, HPGD, P3R3URF-PIK3R3, H3-3A
Column: 41416_2025_3309_MOESM2_ESM.xlsx-senescence_related_genes-symbol

Genes (313): DSN1, ORC6, DNMT3A, RAD54B, E2F2, ARHGAP11B, ANLN, GTPBP3, CPSF3, CDK2, XRCC2, HELLS, KIF4A, SPC24, LRR1, FBXO43, NDUFAF6, DDIAS, CDT1, PRR11, NT5C3A, EZH2, LIG1, PLCH1, UBE2C, KIF18B, TMPO, ESPL1, MAD2L1, PSMC3IP, MTFR2, FANCA, KIF15, RUMY4, CENPW, KIF18A, YWHAZ, MXD3, AURKA, SPDL1, GARS1, CHRM1, ARHGAP11A, GRSF1, TMEM65, ELOC, NEIL3, PSRC1, ZNF3, DIAPH3, PTDSS1, PHTF2, SGO1, CIP2A, CHEK1, CDC25C, E2F1, DCAF13, MASTL, CDC20, APOBEC3B, CKS2, MMP11, RAD51, CENPH, TRIP13, BIRC5, PKMYT1, LMNB1, RAD54L, UBE2T, CENPI, RNFT2, UHRF1, ZFAND1, CKAP2L, ATAD2, MCM7, PTTG1, TRIM59, NUP62CL, DONSON, CCDC18, FEN1, NUF2, CBX3, CDKN2C, CNOT10, NEK2, FANCI, CSPP1, CDC7, NHSL1, MTERF3, SPAG5, KCTD5, CHAF1B, INTS8, RFC2, MELK, HASPIN, LIMK1, ERCC6L, CENPK, ASF1B, WDR76, ZNF696, DNA2, BUB1B, MCM3, ZC2HC1A, MSL3, TRAIP, CBX2, SGO2, ESRP1, PLK4, MTBP, KNTC1, NCAPH, DSCC1, POLE2, CDCA2, H2AZ1, HJURP, RUMY1, PIMREG, WDR5, CYRIB, GINS3, WDR62, GTSE1, SLBP, MYO19, BLM, GEMIN2, ASPM, E2F5, KIF24, OIP5, TDP1, IQANK1, E2F7, MCM6, FANCB, ANO7, NUDCD1, TROAP, ARHGEF39, CCNF, RACGAP1, KIF11, VRK1, CENPM, CIT, TONSL, CENPE, ZNF367, PBK, MCM5, NAA40, AUNIP, KNOP1, IQGAP3, HNRNPA2B1, RFC4, KNL1, AURKB, TBC1D31, TPX2, EXO1, PCNA, ZGRF1, HMMR, PLK1, ATAD5, TMEM132A, CCNB1, PARP2, CHEK2, CCDC150, CDKN3, DEPDC1B, MACROH2A1, CCNA2, MCM4, MRRF, HROB, CDC45, EME1, PARPBP, PABPC1, TTC13, MKI67, SLC25A19, MYBL2, TCFL5, NSMCE2, CCNE1, GRPEL2, RMI2, BRCA1, COPS5, STMN1, KIF14, MIS18A, RALA, UTP23, ZNF530, SET, CDCA5, CENPA, GINS4, TIMM8A, HMGB2, PIF1, SHCBP1, BRIP1, LMNB2, TMEM183A, RUMY2, POC1A, C18orf54, BMP6, GINS1, CDCA4, DMBX1, STAU2, SKA1, DTL, PCLAF, BRCA2, RAD51AP1, MCM10, TOP2A, CENPF, DNMT3B, WDHD1, DBF4, RUMY3, GID8, CCNE2, PRC1, OTUD6B, TICRR, NCAPG, CEP55, FAM111B, SKA3, UNG, FANCC, RDM1, RBL1, KPNA2, MTDH, SPC25, PEBP4, PHF6, SKP2, ZNF695, TCF19, NCAPG2, KIF23, TTK, E2F8, TEDC2, CDC6, CDCA8, BUB1, ARL6IP1, ZNF93, KIF2C, RRM2, KIF20A, POP1, FAM220A, GAS2L3, TACC3, DLGAP5, CDC42EP5, FANCD2, ACP3, RAD21, NDC80, CDCA3, CDK1, CKS1B, CCNB2, OSGIN2, CCT6A, ZWILCH, ZWINT, ZNF706, CLNS1A, ZNF623, POLD1, ORC1, CLSPN, CEP152, CNIH2, POLQ, C21orf58, CRLF3, ESCO2, TIMELESS, TYMS, TK1, PDSS1, RFC5, CENPU, KIFC1, FOXM1, WDR90
Column: 41416_2025_3309_MOESM3_ESM.xlsx-316_genes-gene_symbol

Genes (38): BLM, CHEK2, POLD1, CCNB2, CHEK1, YWHAZ, CCNE2, CBX2, FOXM1, BRCA2, E2F5, H2AZ1, BMP6, NSMCE2, HELLS, CCNE1, UBE2C, CDK1, BUB1B, FEN1, CCNB1, TOP2A, EZH2, HMGB2, RRM2, MYBL2, E2F1, RAD51, GTSE1, CCNA2, PCNA, CDK2, RBL1, E2F2, RFC4, BRCA1, LMNB1, CDKN2C
Column: 41416_2025_3309_MOESM3_ESM.xlsx-38_genes-gene_symbol

Genes (394): CHMP7, TPCN2, NXF1, WNT2, LIPT1, NCBP2, SERINC2, ATG16L1, MYC, OR51E2, PRRG3, TPD52, PABPN1, PON3, RIOK3, TXNIP, BCL11A, FBXO17, YWHAZ, MMP11, TP63, PLK1, JUNB, ZDHHC1, CLCN6, GPR87, C1QA, ANO5, RBFOX3, NINL, BNIP3L, RBMX, IRF3, SRF, HNRNPA2B1, AZGP1, ASNS, PTEN, IPMK, TNFSF10, MYH11, COL22A1, MUC1, SSTR1, RELA, ISG15, KLF12, HABP2, FOXN4, PCBP1, PRKDC, RNF2, MYT1, HDAC6, PRAME, MAL, CTSG, RORB, PGM2L1, AMACR, MT1X, MCL1, LRRC4, PEG10, BHLHE40, ARRB2, CDK7, MBNL3, BAX, EID3, PIWIL4, PLOD3, BUB1, EIF3D, CSDC2, MOB3B, GPT2, CES1, AMFR, ERBB3, POLM, KLF10, BCL2, HELQ, HOXC6, GGCT, CCND1, APOC1, KDELR3, FMO5, NFE2L2, LRRC75A, GARS1, RPE65, HAPLN3, ATP7B, ARC, TRMT112, PPFIA4, NT5E, PTGER3, IGSF1, MKI67, DUOX2, SCIN, ITM2A, PGC, EIF5A, COL1A1, PDHA1, MSN, CELSR3, NFATC3, SSBP1, DPT, CAMKV, EHF, TMCC2, USP22, GPER1, YWHAE, FOXD1, MYL9, JAG1, ARHGEF39, NRG2, CLCN2, NOTCH4, STOM, SLC2A3, TIMP1, EGR1, TGM4, CCL26, PARP1, CHMP1A, ZFP36, CCL24, GBX2, TNF, PTGDS, HDAC9, ANK3, NRP1, ID4, CXCL14, CELF2, CXCL12, DBT, MTA1, CYP27A1, MYBPC1, DBP, ATG7, PPP1R12A, GEM, HIF1A, KLF6, PKM, MXI1, SNCA, TOP2A, GSDMB, TF, ITGA5, UPK3A, MGAM, THY1, KRT17, DDC, PRKAA2, CCK, B2M, CSRNP1, MAX, NME1, FBXL3, BRD4, HMBS, LIF, ESPL1, GPX3, PMP22, CDKN3, NFS1, MMP24, MMP1, LARP1, SEC14L1, ODF2, UTS2B, NCKAP1L, BNIP3, ZNF706, GCNT1, TBX1, CCNB1, HMMR, PAH, EDN3, SLPI, RNF19A, G6PD, HGD, CDC20, SLC27A2, HELZ2, PGR, FOXQ1, MGAT5B, SPP1, IL7R, AEN, EPHB6, AOC1, AIFM2, BAK1, SUGP2, TNFRSF1A, HBP1, TSC1, SULF1, CA14, DRD4, CRISP3, ITGB2, NDC80, CHMP6, SOCS3, UBAP2, NSUN7, SLC4A1AP, SLC43A1, IL1R1, S1PR5, SLC9A3, SMAD9, FOSB, RRM2, PTGS2, FST, IDH1, LENG9, PGK1, SF3B1, WBP4, TUBB3, CFH, YTHDF1, FGFR1, SLC4A1, ABCB6, AR, SMAD1, IGF1, CTSH, BTRC, FAM222A, SRD5A2, FGFR2, AHR, TRMT1L, SOCS2, ADH5, TYMP, GYS2, SGCE, CCL20, BKGD, NLRP1, RAD54L, CAT, CDKN1A, DPP4, GDF15, NUDT15, MIOX, ATP6V1B1, ABL2, ELOC, SIK1, MIB1, YBX1, CX3CL1, ATOH1, TENT5A, PRKG1, ANKZF1, THBS1, FTH1, KLK14, EGR2, CCN1, PNN, CBS, CD38, RACGAP1, DECR1, REPS2, EGR3, ARID4B, SEMA4D, BCHE, AKR1C1, SERPING1, AKR1C2, ELL3, KLK3, CASP8, ZNF185, RLN1, CLIC4, ESRP2, IER3, EZH2, NR4A3, IDH2, FANCD2, STMN1, KLF4, LUC7L3, HCFC1, RHOB, ITGAL, TERF2IP, TPM2, SLC1A5, JADE1, TFDP1, FEV, CLU, ADAMTS4, SFRP4, BCL2L11, GABARAPL2, MECP2, LY6G6D, WDR5, CDKN2C, ETS1, ACKR1, GAS6, BTG2, SLC2A14, TGM3, LRAT, KCNJ2, CST3, COL5A2, AOX1, KLF8, VWA5B2, PNMA8A, COL2A1, ORM1, CAPN12, FOSL2, GADD45B, CYLD, IRF1, SELE, CSNK1D, PTPRF, NR1D2, HMGCS2, KIF20A, MEX3A, ALOX12, SLC7A4, PPP1R15A, MYLK, SMAD4, PARK7, SOX11, YBX2, EIF4A1, GCSH, CDC45, TPP1, DOK6, TEX19, MMP26, SMIM22, CLDN1, TIPARP, ATF3, CTNNA1, GPX2, CSNK1E, LGALS3, GMEB1, MMP7, CLOCK, FLNA
Column: 41416_2025_3309_MOESM5_ESM.xlsx-60_signatures-ENSEMBL

Paper: PMC12858972
